Gene lists read by software from the paper's tables and supplementary files (Rummagene). Names were converted to human gene symbols, whatever the organism studied; row order is not kept.

Genes (14): ADRB2 BCL2L1 DUSP1 DUSP6 EREG F2RL1 F3 FOSB GJB2 LGR4 TFPI2 TGFB2 TNFRSF11A WNT5A
Column: pone.0140795.s007.docx-0-Gene
Caption: Green PCR Master Mix (Life Technologies) with the indicated primers (300 nM, final concentration) (**S1 Table**)  List of Primer sequences of genes.(DOCX)  Click here for additional data file

Paper: PMC4608808
